Paper: PMC12809312
Source: Rummagene, which extracts columns of genes from supplementary tables. Genes are given as human symbols even where the study used another organism, and not in the table's order.

Column: ao5c07713.nxml-3-Genes
Genes (17): AIFM1, BAD, BAG3, BAK1, BCL2A1, BCL2L11, BFAR, BID, BIRC3, BNIP3L, CASP10, CASP14, CD70, DAPK1, HRK, IGF1R, TNF
